Paper: PMC13715502
Gene lists read by software from the paper's tables and supplementary files (Rummagene). Names were converted to human gene symbols, whatever the organism studied; row order is not kept.

Column: IID3-14-e70566-s001.xlsx-Supplementary_Table_S2-Supplementary_Table_S2_List_of_1_205_growth_hormone-related_genes_retrieved_from_the_GeneCards_database
Genes (1205): CAV1, HBB, ACTB, CNTF, MATN3, TGFB3, BDNF, KISS1, NHERF1, NOD2, IL17RD, RXRA, EDN1, SRC, FGFR2, ODC1, LARP7, FANCA, SIX3, MSH6, FRS2, SLC12A3, PITX1, MAPK3, FSHR, GNRH1, TRPS1, HSD3B1, ARID1A, TMPRSS2, RPS6, PLAT, DLX3, SBDS, CEP63, RARS1, NCOA3, FBN2, GHRL, PAX8, TBX1, EIF4EBP1, PDX1, NEGR1, PPM1D, GAS6, HDAC4, CREB1, STK11, CCL2, PDGFRA, CTLA4, CLU, ELANE, DUOX2, TSHB, ZFPM2, RPE65, IGF1R, MC2R, GRTP1, DIO1, SLC5A5, SYP, PTPN1, FAM20C, CDKN3, GATA1, SSTR2, IL6R, SDHD, ITGAV, HMOX1, TF, FGF8, CYP11B2, ERCC1, AHSG, COL5A1, DUSP6, TRIP4, AIFM1, SPRY2, PKM, TCOF1, PPARGC1A, CDKN2B, TGFBR3, STON1-GTF2A1L, SNAI1, RASA2, ING1, ORC4, NPR2, ANOS1, DHCR24, RAD50, CEBPB, BRIP1, ABCC8, LTF, CDK6, HSD11B1, BARD1, CHD7, PPARD, GDF9, DKK1, VIM, GPC3, NOTCH1, ARNT2, TOP3A, PAEP, PIK3CG, HCRT, CSK, NR2F2, PIK3R1, GAS2L1, RERG, ACVRL1, ELK1, MED12, IRF1, HSD11B2, AQP2, SUFU, OFD1, MAGEL2, NR4A3, COL3A1, RUNX2, ING3, MMP13, IARS2, SRD5A1, SPINT2, CDH23, ACTG1, SP7, CD274, SPRY4, GLI1, LIG4, LZTR1, KLB, FGFR3, SOD2, KIT, PLAGL1, CYP19A1, PAPPA2, FLCN, ROBO1, SLC34A3, NRP2, ELAVL1, ADCY10, PRL, CYP1A1, NCOA2, CDC42, NTS, BCL2L11, RETN, LBR, IGFBP5, SEMA3E, NIPBL, GSK3B, IBSP, GCG, NEUROG3, USP48, GATA3, UBE3A, KCNQ1, WNT4, S100B, KRT14, JAK1, AMHR2, WNT9B, NCOR1, HOXD13, ALPL, CRP, FOXA2, BAX, GDF11, FGD1, P3H1, SMARCE1, STC1, PARP1, BUB1B, GLIS3, DICER1, MAPK8, WDR4, NOTCH2, CDC6, ID1, WT1, COMP, SREBF1, ABCA2, YAP1, PNPLA6, DLK1, LPL, ACVR1, GADD45G, JUN, MSH3, NR5A2, KIF7, TAC3, FLT3, NUDT6, CA2, FOXL2, FOXA1, SDHC, NGFR, BRAF, CFH, CDKN1B, SETD2, LHX4, PTH2, TIMP1, RPS6KA3, FOXO3, GALNT3, NRTN, DONSON, CYP17A1, GAP43, CDKN1A, WFS1, FGF4, LIPE, ACE, HBEGF, TFAP2A, JAG1, NFKB1, SHOC2, PLAU, ABCB1, XIAP, TP73, SOX3, IGF2, CYP24A1, SSTR1, PRKD1, PRKCD, ALK, CTSK, MAP3K1, MUTYH, GNB1, SLCO1C1, EREG, DPP4, CDH1, CUL7, PAX6, ERCC6L2, MRPS22, ACAN, SP1, KDM1A, ACVR1B, NFKBIA, TNF, CD79A, FANCI, IYD, EXT2, CAT, CRHR2, GDF5, RPTOR, MMP2, CXCR4, THPO, PIK3CD, FGF17, PTPN6, WNT1, FGF6, HYLS1, PAPPA, TGFB1, GDF1, HMGB1, ESCO2, IFNB1, VTN, CYP3A4, ADA, NR3C1, CTCF, FGF11, FOXP3, IGFBP4, CYP27A1, COMT, TRIP13, SPARC, EYA1, RNF216, COL2A1, HADHA, FANCD2, CDKN1C, XRCC4, KLF4, IL17A, PTPN11, IL18R1, RELN, MCM4, AIRE, TGFB2, TRPV4, CREBBP, LEP, CTNNA1, GATA6, EDNRA, GLP1R, SHOX, SCT, ANXA5, IFNA1, PLK4, AKT3, MKI67, PIK3CB, CCNB1, BBS9, RELA, TGFB1I1, CPAP, GRB10, SOCS2, MMP3, TAX1BP3, APOE, TRIP12, F5, AVPR2, SPRED1, SERPINA1, WDR11, MCL1, MST1, PLCG1, POU1F1, ZIC2, ACP5, CTSD, SOS2, LTBP3, AREG, INTS1, FGF21, KNG1, SGK1, PTK2B, BAP1, NR0B1, TRH, TYK2, IGF1, UGT1A1, SMAD9, SERPINC1, KAT6B, TCF7L2, CHGA, CSF1, MAPK14, KDM6A, HSD17B3, HMGA2, SPX, FGF20, SOX9, DIO2, AGT, PDGFD, PDGFB, NTRK2, HGS, MTHFR, DCC, CXCL8, APOA1, MED13, LRP2, TSC1, LIF, DLL4, ABCA1, SOST, GHRHR, CYP21A2, NOG, CXCL12, BRCA2, FIGLA, FLNA, PCSK1, IDH2, IGFBPL1, SHH, REN, TBL1X, PTEN, CDKN2C, TFF1, ERCC2, CGA, TNFRSF1A, PDGFRL, EFNB1, COL11A1, USP9X, LDLR, IL1RN, DNMT3A, GDF2, CSH1, NES, LHX3, PAX2, MIF, SMARCA4, FGF2, ACHE, FBN1, GJA1, CASP9, ACP1, SMAD6, CALCA, FGF13, DCN, LYVE1, RUNX1, NSUN2, PTCH1, DDR2, GLI3, THRAP3, ITCH, LHCGR, NFKB2, NPY, TRIM37, EPO, NPPC, FGFR1, COL4A1, GRN, USP8, LMNA, GFI1, STAR, NCOR2, UCP2, TBX2, ANKH, TH, SEL1L, FGF3, ERCC4, VCAN, GNAS, FAM111A, JMJD1C, NPPB, BMPR1A, SMAD3, MRE11, FH, INS, KDR, STIL, CYP1B1, PCNT, ARID1B, CGB3, TMEM127, UCN, ADNP, APOB, LEPR, SSTR5, HADHB, GAL, NSD2, NKX2-5, LEMD3, TGFBR3L, SLC16A2, NCOA1, NRP1, PHEX, IL13, MUC1, ATM, DNMT1, CCND3, CFTR, NGF, OSGIN1, GPR101, ATP6V0A2, CST3, MC1R, NOTCH3, NR2F1, GFI1B, THRA, SRF, PTH, SOCS3, SEMA3A, MCHR2, ETS1, GHSR, MAP2K2, SMAD4, CD44, FMR1, BRCA1, APEX1, ELN, GDNF, LTBP4, EFTUD2, GCK, PLAUR, TRIP11, SLC34A1, IAPP, CRIPT, MAPT, COL11A2, SQSTM1, CRHBP, IFT172, DMRT1, EDNRB, IL1B, ADAM17, VIP, MMP9, CHUK, DKC1, RBPJ, PDGFRB, AGRP, CYP27B1, MYC, CYP1A2, RAD21, FGF19, CBS, ITGB1, SRY, SMAD1, F3, VDR, TUBB3, FGF12, NF2, SOD1, ABL1, F2, RB1, CPE, IL2, GREB1, HSP90AA1, ITGB4, RHOA, NCOA6, LYN, BCAR1, FGF1, PDE4D, HIF1A, COL10A1, CCK, INPPL1, PROK2, NR3C2, IL5, GHITM, EPS15L1, PGR, IGFBP2, MKRN3, FGF7, CGB7, OSM, FANCM, TNFSF10, TNK2, CCN1, FBXW7, HDGF, NR1I3, FANCC, PSMC3IP, GDF15, IL7, FASLG, FIBP, SMARCA2, SMO, ABCG2, HDAC2, SIN3A, P4HB, GFAP, STAT5A, HSPG2, MSX2, BMPR2, CDK5, LGALS3, PYY, MEN1, PROK1, TRHR, ANGPT1, TRIP10, IGF2BP3, MSTN, CSF3, HESX1, GADD45A, POLR1C, SELE, LEFTY2, NEUROD1, FGF9, ESR2, VEGFC, TRIP6, TCF12, EDN3, MCM7, FN1, POR, SLC25A32, POC1A, NHEJ1, ADAM10, CYP11A1, SDC1, IL11, MGMT, MC4R, INSL3, PHGDH, TUBA1A, NR4A1, THRSP, ASPM, SKIL, AHR, TMEM67, SHBG, ICAM1, TERT, CCN6, PRKAA2, SRCAP, IGFBP7, FLT4, MLH1, FLT1, IARS1, LRP5, NSMCE2, ELF4, FASN, BMP4, TP53, GDF10, NSMF, PPARG, SLC29A3, NTRK3, RTTN, E2F1, CRYM, WDR19, FSHB, PDCD1, PDGFC, DNA2, DMXL2, HDAC9, GNAQ, GAS1, ERCC6, CRHR1, CXCL1, FOXM1, NDN, GPER1, GLI2, CDC25C, BMPR1B, TLR4, CDK4, TBCE, RALGAPB, RET, CEP57, ANGPT2, SMAD2, RARA, CRK, SSTR4, ANKRD11, IL6ST, AIP, EXT1, TACR3, EGR4, PALB2, PAX3, KLK3, MTOR, AXIN2, TBC1D32, PYCR1, HSD17B4, BMP7, PTGS1, AAAS, FGFBP1, PBX1, AGTR1, NPM1, FYN, SKI, AMH, PIK3R2, FRS3, NDNF, BCS1L, IGSF1, FGFR4, ATRX, SOX10, HGF, HS6ST1, GH2, VGF, L1CAM, HGFAC, SLC26A7, PRLH, POLR3A, HDAC8, HSPA5, RNPC3, ING5, HNF4A, CDK2, FLNB, TP63, ENO2, TWIST1, DYNC2H1, EGFR, JAK3, PTK2, INS-IGF2, IFNG, DDIT3, CDON, IGF2BP1, CDC45, IGFBP6, CCDC8, BMP15, TNFRSF11A, ESRRA, FGF10, SMARCB1, FOXE1, RAD51C, FEZF1, HNF1A, PRKDC, CSNK2A1, TGFBRAP1, GIP, CSH2, ING4, ORC1, NKX2-1, EIF2AK3, SERPINE1, SERPINA6, HSD17B1, INHBA, WRN, LTBP1, ESR1, POLD1, ANG, TLR2, ERBB3, ZMPSTE24, PRKCE, NPPA, TGIF1, CFI, ARMC5, MITF, GMNN, INHA, WWOX, RPS6KB1, TGFBR2, COL1A1, GATA4, GALNS, GNRHR, ALB, IGF2R, ADAT3, TGFA, BMP1, IHH, SERPINA7, ZEB1, KLF10, CDC73, NTRK1, OBSL1, AFP, PKD1, INHBB, PRKCA, ITGB3, GPHA2, GRB2, FGF23, GCM2, PRLHR, RPL10, STUB1, RASA1, GJB2, PROP1, CRKL, MET, THBD, CSHL1, HRAS, NRAS, CGREF1, CRH, MMP14, HHAT, VEGFD, CDT1, IDH1, SOX11, GDF6, OXT, IRS4, IL6, HDAC1, BAD, DUOXA2, XRCC2, MORC2, BGN, CEP128, IGFBP3, CDKN2A, PRKAR1A, GAB1, MUC16, AR, TIMP2, BTC, CTSB, ADIPOQ, OGFR, SMARCAL1, TTR, ACTA2, SSTR3, IL10, MYCN, THRB, KITLG, TPO, EGR2, ATP7A, PDPK1, VHL, STAT1, SCTR, POMC, CCND1, KRAS, POLG, HDAC6, PML, PDGFA, DIO3, CSF2, BMP6, NODAL, NRG1, SLTM, SOCS1, ZPR1, ACVR2B, KMT2A, CASP3, RRAS2, RARB, HNF1B, NCAM1, FBLN5, AVP, GRP, STAT6, SST, CDK1, GNRH2, NR4A2, TNXB, NDP, CTNNB1, RBBP8, SPP1, LHB, EPS15, CEBPA, NOS3, CHEK1, CCNA2, FGFBP3, MPL, TKT, PPARA, MAP2K1, MAP3K7, ZEB2, MYDGF, PLA2G6, CGB5, CP, GFER, BLM, NR1H4, FGF22, SERPINH1, SDHB, PMS2, SLC26A2, FANCL, ESX1, NR1H2, GRB14, RAP1A, KISS1R, ADCYAP1, CCL5, THBS1, LTBP2, IRS1, TG, NF1, SDHA, BCL2, FOXO1, SOS1, ACBD6, TGFBR1, COL4A2, RPS6KA1, SLC26A4, KL, VEGFB, CD36, ATR, MCHR1, MAPK1, RAD51, IGF2BP2, TEK, NTF3, FOS, TNFSF11, NR2C2, KCNJ11, VEGFA, IRS2, POLR3B, CCNE1, IL4, MAPK10, SERPINF1, CCDC141, EZH2, SH2B1, TUG1, GDF7, SMAD7, IL2RA, APC, GATA2, AURKA, CYP2R1, RIT1, CXCL10, STS, PTTG1, BRD4, CYP11B1, MAPK7, PCNA, CASP8, RRAS, SULT1A1, HFE, MDM2, EPAS1, TSC2, TYMP, COL1A2, TSHR, NR5A1, IGFALS, BCL2L1, NOS2, PGF, CLCN5, PTH1R, SAMD9, FLRT3, PLG, AKT2, IL3, NBN, STAT3, RICTOR, SECISBP2, BIRC5, NSD1, BGLAP, GADD45B, PTHLH, PUF60, GH1, CCN3, LCN2, PAH, MAX, ORC6, ALPP, PITX2, MMP1, CSF1R, SOX2, FGF14, FURIN, DMP1, SFRP4, GNA11, CDH2, STX16, PMCH, GC, TNFRSF11B, MYOD1, ERBB4, RECQL4, BTK, GHR, PRKACA, SHC1, KMT2D, MECP2, SIRT1, FGF5, MANF, EPCAM, PTN, DHCR7, G6PD, JAK2, CHD4, SNRPN, TRHDE, TXNRD2, ESRRB, HSD3B2, CCND2, APP, STAT5B, EGF, NFE2L2, OCRL, FTO, ING2, ERBB2, TBX19, XPA, FST, TBX3, HSPB1, IL18, GHRH, FGF18, GNAI2, YY1, NNT, OTX2, SMC1A, DLL1, CHEK2, PIK3CA, EGR1, MGP, ALMS1, CYB5A, IL1A, CASR, EGR3, AXL, HAMP, PROM1, AKT1, KLF11, GRB7, VWF, INSR, IKBKB, WNT5A, PROKR2, CEP152, ADIPOR1, SRD5A2, CBL, ATRIP, ERCC5, EP300, LIFR, DYM, CRIPTO, PCSK9, MED1, BMP2, GDF3, DRD2, FAS, PMM2, POLE, RAF1, SLC2A4, ADM, RAC1, GAST, SMC3, IGFBP1, TGFBI, SLC17A5, FGF16, CCN2, FGFRL1, ENG, ENPP1, RTEL1, ERCC3, SLC2A1, GREM1, SDHAF2, PTH2R, PTGS2, CD40LG, MSH2, PRLR
